Gene lists read by software from the paper's tables and supplementary files (Rummagene). Names were converted to human gene symbols, whatever the organism studied; row order is not kept.

Genes (11): ACLY, FASN, GAPDH, MMP12, MTTP, MYF6, MYOD1, MYOG, PAX3, PAX7, PTCH1
Column: fvets-07-00317.nxml--Gene
Caption: reference gene. The forward and reverse primers for the 12 genes are shown in **Table 1**  Primer sequencesABCA-1ACCACLYApo-BFASNMEMTTPPPAR-αPPAR-γSREBP-1MEF2aMEF2cMTF5MYF6MYODMYOGPAX3PAX7PTCHGAPDH

Paper: PMC7330006
